Source: Rummagene, which extracts columns of genes from supplementary tables. Genes are given as human symbols even where the study used another organism, and not in the table's order.

Genes (5): IL27 CXCL10 CXCL11 CXCL9 GAPDH
Column: JIR2022-2932837.nxml--Gene_name
Caption: quantify specific miRNA sequences in cDNA (Cat. No. 638315). Primer sequences are shown in **Table 2**  Primer sequencesIL-27ReverseCXCL9CXCL10CXCL11GAPDHhsa-miR-320bhsa-miR-30a-3phsa-let-7b-5p

Paper: PMC9242752
